Paper: PMC5863852
Gene lists read by software from the paper's tables and supplementary files (Rummagene). Names were converted to human gene symbols, whatever the organism studied; row order is not kept.

Column: 13058_2018_949_MOESM1_ESM.xlsx-Table_S5-Supplementary_Table_S5_Details_of_shRNA_library_used_in_secondary_screen; 13058_2018_949_MOESM1_ESM.xlsx-Table_S6-Supplementary_Table_S6_shRNA_barcode_counts_from_secondary_screen_in_11_cell_lines; 13058_2018_949_MOESM1_ESM.xlsx-Table_S7-Unnamed_1
Caption: In addition to the MCF-**1**  Table S1. Growth media for breast cancer cell lines used in study. Table S2. PTEN protein abundance in cell lines quantified by western blot. Table S3. Classification of breast cancer cell lines as PTEN+ or PTEN- based on PTEN protein abundance. Table S4. Primary screen results and hits. Table S5. Details of shRNA library used in secondary screen. Table S6. shRNA barcode counts from secondary screen in 11 cell lines. Table S7. Fold-change in shRNA barcode count for 11 cell lines. Table S8. shRNAs used in ATARiS gene solutions, with ATARiS consistency scores per shRNA. Table S9. ATARiS gene level scores for 11 cell lines. Table S10. Secondary screen results and hits. Table S11. Screen results (zGARP scores) from Breast Functional Genomics Dataset. Table S12. Screen results (DEMETER scores) from Cancer Dependency Map Dataset. Table S13. Screen results (z scores) from Kinase Dependency Profiles Dataset. (XLSX 22688 kb)
Genes (1143): RNF170 RASA4 TDRD9 TRIM42 LURAP1L PYROXD1 ZNF776 GARIN1B TCHH CLDN20 SLC5A6 EAF2 TRPC5 NAMPT ECHS1 ZNF320 CGAS XRN1 CADM4 PPIL3 CCNB1IP1 AADAC ZNF311 FXN MATK STK11 GNG10 SKIC3 CAPZA2 B3GALT1 TLK2 TGFB3 GPD2 ABCG2 PDILT METTL18 BPIFB3 PBRM1 HEPHL1 H3C1 MLLT10 NUAK1 ATP5MG SUCO AAK1 ZNF114 MTOR BRSK1 STRIP2 RAB33B OR4F17 KCNN4 F10 TSFM CCN5 ALG10B DOC2B RBMS3 ARHGDIG PCNX1 TAFA1 TNNI1 NT5DC3 RRP1B PNLDC1 MYO18A ERGIC2 CDH11 PGM5 SZT2 ADRA2C ZC3H7B GSTT4 DNTT IFI35 EFNA1 PPEF1 RTN2 UGT2B28 HAUS3 MAEL MRFAP1L1 B4GALT7 KATNAL2 IMMT METTL25 OR4C11 LIPI MTRR ESCO1 SMYD4 SMPD2 KRT222 AMER3 SLC25A21 TOM1L2 CCDC27 ZCCHC2 ARRDC4 RAF1 RIPK4 UAP1 ACOT8 ASB18 IL34 RNF24 TMPRSS11A TCAF1 ADPRM TFDP3 GNG12 CLPB CYP17A1 SEPHS2 NOL4 LRRC2 CDC25A GSTT2 RHBDF1 PSD2 LRRC41 LIPT1 MDP1 GLYAT ATG2B ADGRG3 GLT8D1 DMRTA2 DCHS2 BTBD10 H2BC5 LMO2 PIGA CCDC134 RUNDC3A FAM117A EPHB4 ATP5F1A RHOBTB3 ERICH6B TTK G6PC1 HMMR PPP1R3C SLC12A5 PPAT TSGA13 ZNF500 PPP1R16A TXLNB PLK1 FANCI GPRIN2 FH DHX32 GSTT2B OR7A17 RNASE8 CAMSAP2 RIMS2 VTI1B DDX11 SGCG EDNRB ZNF778 NHLRC2 INPP1 ATP6V1H RBL2 ATP1A4 DMAC1 ICA1L SOAT1 NF2 AZGP1 ZNF182 GNG11 TCP11L2 SOSTDC1 MAL RERGL TBX15 QDPR BTG1 MICB CYP2R1 IGHMBP2 ASPN TCL1B SLCO2A1 OSBPL6 TTC29 FANCL RFX2 ZNF558 SLC25A32 ERMARD GPR65 FAM199X RFC1 SIDT2 LRRC70 HYAL2 ADAMTS20 SLC5A11 MICOS10-NBL1 IGF2BP1 SLITRK6 OR2AE1 SLC25A51 RCC1 DENND1B IRX3 ANP32A SLC39A6 P2RY14 CELSR1 PQBP1 CFAP57 CDC50B HBEGF ZSCAN31 METAP2 TRAM1 IL12RB1 ATP1B4 PLAC1 ARHGAP31 C1QTNF9 RPS27L OFD1 RASEF SLC7A8 GATAD2A B3GNT4 OR4N2 LZIC DENND4C WARS2 CIAPIN1 YIPF4 GLCE CEACAM16 RNASEH2B DYM STK32A UEVLD CRYGB RAI14 GAB1 LRRC3B GALNT7 OR52L1 STAT4 ETNK1 COX5B TKT COQ9 PCDHGA5 ZNF600 SLC18B1 WDFY1 RAC1 IDI1 DDX39B TLR1 RANBP3 SSC4D ARL6IP1 MOGS NHLRC1 SMIM9 PHLDB2 BTBD9 LILRB3 ZNF436 WSB2 SPATA1 CCDC14 SLC30A6 MAT2B CHCHD7 DDAH1 AGO2 PICK1 PCYT2 SUMO2 GMFB RAD54L DCX DLL4 INTS12 RASL10B NIPA1 CSN1S1 ABHD1 GNAQ HMGCLL1 ZNF560 ERMN PCBP4 EFEMP2 FGF2 S100B FUBP3 KLHL8 SVOP NOBOX CAPRIN2 NLGN4Y HINT3 GOLGA6C BRAF COG3 MYL6B ZNF581 KCNJ9 ZNF239 NUDT14 LUZP2 LDHC ZNF608 TRH IFNG BIRC6 STYK1 CHRAC1 ZNF638 UBQLN2 PCNP PNRC1 SPRED2 RETNLB ATP13A2 GPR68 CITED1 USP9X ATCAY RALGPS1 OTUD4 SLURP1 IFI44L OCA2 PTPN12 IRGM TFEB VN1R5 ADAMTS7 RAD50 JOSD1 SPDEF TBL2 PPME1 ZNF45 KIR3DL2 ITPR1 TRIM73 TENM2 ORC3 KCNA1 FGD5 ETFBKMT LCA5L TOP2B ZNF223 CSDE1 SGSM1 CORIN SELENOS ASB13 GRID2IP TAF1A CNOT6 KLRK1 SCRG1 TFF3 ZNF678 TMPRSS12 ERVMER34-1 TAF6L KRTAP4-2 KLHL36 PIGN ASB14 PPP2R3B LAP3 DENND2B SND1 WDR81 CAND1 MLF1 DCST1 HLX FSTL5 DYRK2 CEP97 GPC1 SERTAD1 SPI1 PRAMEF4 ZNF561 CATSPERE BAZ1A TBC1D4 KLF4 MLKL WNT3A PTDSS1 IL20RB TBC1D23 ENTR1 PITPNB CPT1C CDC25B COX6B2 DNAJA3 ACTN1 MRPS18B PRPS1L1 NDUFA9 OR6M1 C1QTNF1 HUWE1 TPTE DEFB106B TCTA SMCO2 PARL SPAG7 NCCRP1 OTUB1 DCTN3 IGFBP2 LEMD2 SHROOM1 NBPF10 ZNF93 ECHDC2 NF1 NLRC5 COL26A1 B3GAT3 GPR137 HYCC1 SLC35D1 TIMM10 FCHO1 TSEN2 MOSPD3 SAR1A SGSM3 SELENOO SEMA3A ZNF224 SLC25A1 NEUROD6 ZNF606 MC4R FRYL IWS1 CMTR1 LRRC47 TSPAN9 CELA3A ALPK1 CAMKK1 KLF2 SAGE1 PURA BRD7 LMAN2L SLC16A4 SLC1A1 QTGAL KIF5C PCDH10 CENPT BACE2 BIVM TSPAN19 PACSIN1 OR3A1 POLDIP3 EDNRA CCR4 XKR6 METTL8 SHROOM3 HECA SNED1 DCAF12 BHLHA15 CA2 FCGBP RNASEK GON4L TMEM202 SLC26A7 TNNC1 SFMBT2 VPS72 CDC25C CENPV PRDM5 MYO1B KCTD17 BIRC2 SLF1 VPS11 STARD3NL FUCA2 TRIM69 ZNF623 VSX1 CPT1B TIAM2 MEF2A NEUROD4 PNPLA8 NCAPH MAEA CLDN6 THOC5 TIMMDC1 DNAAF5 TNKS AKT2 H2AC11 FDPS NPBWR2 UBE2NL RNF114 DDX60L BCL7B RRAS AP1AR FAF2 PYGM ATF3 G6PC2 PANK4 HR GDF9 LALBA EPN2 ZAN PLCXD1 MAFF SLC2A4RG OR56A5 PGAP3 FOXJ1 EBF2 EGR4 CCAR1 IBTK LCLAT1 CALHM4 SRD5A3 HADHA CLIC5 BRI3BP RAB8B LSMEM1 SNURF OAS1 PEX7 CDKAL1 MAP2K5 PRDM2 VILL CARM1 ETV2 HPSE KIFC1 OARD1 FAM185A SYAP1 SSBP2 HDAC5 BCL2L13 NPHS1 INSM2 TSPAN15 FOXF1 LGI4 BAHD1 DCLK3 TMEM209 MROH9 GLYR1 KANSL1L EIF1AY TMEM59 ATAD5 DNAJB6 PLEKHG2 KDM5A ADPGK SMUG1 NOXRED1 PNPLA2 AGTR1 PIGP DPY19L3 RPL30 INTS13 ZNF652 PRLHR ARMCX6 UHRF2 DDX17 PEDS1-UBE2V1 TNIP2 TMEM131 PDE3B ZWILCH PDXP OR4S1 ADAMTS3 TOPAZ1 CANT1 CHRM4 NGLY1 POP1 TH DOHH CD58 LCN2 RHOA FIG4 PRRT4 FAM187B EXOC3L1 PDIA4 H1-6 RASGRP1 RSF1 IL17RE ANGPTL3 KSR1 SYPL1 TMPRSS5 DIAPH2 COIL PCGF6 ZNF169 C10orf143 IFNL1 PHTF1 ACOT12 RAMP3 TEX264 TM9SF3 MMP9 AP1M2 IGSF21 DGKB CAPNS2 NRTN BAG5 CALCRL SRGAP2C PDXK CDK18 WWC1 GRK6 TMEM68 ANTKMT TRAF6 SLC25A5 TUBE1 BNIPL CHD2 CHRM1 TRIML2 MECR GBP2 KRTAP10-4 DHX34 SESTD1 RHBDL2 MRGPRX1 XRN2 ABCD3 OR1G1 PASD1 GLYCTK FLVCR1 FOXD4L1 SLC5A12 GJD4 FAM90A1 XKRX ZNF658 MXRA5 NSD3 PAK2 ARHGAP35 FBXO42 TSN ID4 TUBA3C PRR13 COL28A1 PCDHGA8 ANTXR1 DACH1 PRF1 DAXX DNAH12 FNDC3A PARP1 NADSYN1 SYNE2 FAM81B GYG1 ENO1 PTGR1 LONP1 EIF2A GPR37L1 OR4K13 BBS9 VASP ITGA7 DNAJC18 WDR73 SDK2 AP3M1 N4BP2L2 PSME4 SACK1D JAKMIP1 ALG13 CCDC62 BROX FGF13 WDR88 AKNAD1 NCSTN FTH1 NTN4 GRK7 KCNMB1 C12orf56 GABARAPL1 MRPS33 IFNA2 ADI1 CBX7 LRRC9 SWSAP1 CATSPER2 H2AZ1 KCNA3 TMED7 ALLC GLRX3 ZER1 TIAM1 SCNN1G RHOH H2BC12 PARP9 ADAM20 KRT75 PBX2 PPP1R14A ARK2C ECE2 TMEM42 ATP10A LCA5 ASPRV1 IRF2 DEFA6 EEFSEC EFCC1 GPS2 EFEMP1 SLC41A1 C8G CTAG2 CYB5A TMEM225 SORBS2 NECTIN2 WFDC5 SCUBE3 SLCO1A2 MRPL40 BSND SYTL3 REXO2 EBPL BIN2 LIME1 TMT1B SCOC SUPT3H PTGS1 ACTR8 CFAP47 SEC23IP MAP3K7 KIF9 CKB SLC25A37 DEFB106A ANKRD42 TMEM229B SETD1B PPP1R42 MAP3K4 MAGEB4 CILK1 TBC1D21 COL4A3 UGT2B11 DUSP29 GLO1 MS4A5 TRIOBP PALM3 MON1B TPPP2 PSMA1 GDI2 CYP2A7 PLD5 DOCK6 SPZ1 COL4A4 DAW1 RNF180 PLSCR5 C5AR2 FAM170A MFSD2A KANK2 GAB3 CCDC102A ZNF575 LSM10 CNOT4 KBTBD7 TANC1 ANKRD39 DEFB125 TRIM10 TYW2 SOST MRS2 GCSAM NFIA PCDHB4 RASSF6 ZP3 PHEX TULP3 LGALSL FKBP7 TP53BP1 ZMYND10 AHI1 HCRTR2 TASOR TRMT11 LMF2 DSC1 XIAP TRIM15 MAST3 CD7 BTK FGL1 PKD2L2 PTAR1 CD84 SLC9B1 SLC6A16 DMXL1 ZBTB11 ATP5PD ADH6 ZHX3 OR51E2 ELP4 TECR NDRG3 SLC10A5 KRT9 CASZ1 DLGAP2 ROM1 ACTA1 ATP10D NDUFA6 EXOC8 MRPL44 EGFL8 EPHA4 AKT3 SPATA17 LRRC52 OLFM4 TMEM106C SLC67A1 FN3KRP PRKG2 ZMYM3 PRKD2 TMEM185A ELL2 NBL1 TMED2 MUC6 MFSD1 ACACA ALG14 SLA2 GPNMB PALD1 PPP1R2B PPP1R27 ZC3H15 TTLL9 TRIM59 CX3CL1 OR4A5 SCRN3 IRF1 CYP4F8 PGLYRP3 TXNDC17 CDK2 MAGOH FOXN3 COL6A5 PCM1 SLC6A19 AFAP1L2 COX11 NDUFA10 SLC33A1 GARIN2 SCARF2 ACTC1 LHFPL2 TSPY1 KLC4 GRAMD2A RNF186 CXCL5 PIK3CB IFNL3 ARL4A KCNH5 BCDIN3D DPY19L1 SLC6A20 EFNA2 OSBP2 ATAT1 TAS2R10 NLK ZFP42 CFP PPP4R1 PLTP PSD3 TMEM45A KRTAP11-1 GLP1R RGS14 TNFSF12 TMEM132B SLC26A6 CS CHN1 SMIM45 KRTAP9-4 CDH8 CRTAP TOX3 SLC7A2 RBKS CPN1 SLC39A12 ZNF14 MICU2 TUBGCP5 COL16A1 CAPS RRH TGFB1 NTAQ1 TRIM74 OR10G2 TBC1D19 LY96 ERCC6L ATPAF2 ARAF TTC13 ACSL6 TRPM6 MTCH1 ISOC1 PNKP SIGIRR TRIAP1 PRDM7 KLHDC4 ZNF583 FBXL13 DEXI ARR3 CFHR4 UROS CCNI CAMKMT TMEM247 CHPF2 CTRL DNASE1L2 PRPS2 SRGAP3 TMEM179B GP2 PRAG1 UBR1 SCYL3 FAT3 DCAF16 TRIM40 POU6F2 FHOD1 GALNT4 BCAS3 SLC9A6 DNAJC5B RWDD3 RGS18 MRPL16 SFTA2 MAGEL2 DDX39A TGFB2 PITX3 SYNGAP1 TMA16 COLGALT1 HABP2 HP1BP3 LRFN5 ALKAL1 TBC1D32 TTC16 TECRL HECW1 WSCD1 SCAND3 HSD17B6 CUL3 CCT8L2 BCL2L11 FAM111A KSR2 ZNF614 GABRA5 TAC3 TUBA3D HNRNPH3 CMTM8 CPSF2 GDPD3 AJUBA NKX2-1 ZNF30 PLAG1 PPP2R3A LPIN3 MINDY4 FBXW10B GNPTG SYT10 HLTF IL4 TDRKH FAM184A VASH1 ZDHHC12 AARS2 OR6K6 DIRAS1 UBE2S OR6F1 KRT73 ZAP70 FLAD1 OTOR TBC1D20 PDK4 TRIP11 ZSWIM2 GPSM2 B3GNT6 NME8 SETMAR FBN3 EPPK1 AKT1 CCDC117 BRINP3 MFAP3 TMEM63C NUP210L POTED UBE2J2 SNX7 MEIS3 ZNF219 VWA5B1 MTPAP MTHFD2 EPHX2 VCX2 CDK15 XPO5 ZBTB4 RNF149 MOB1B TSC22D1 LGI2 DYRK3 ATOX1 PPP1R14D CHST8 CTU1 PLCB1 MRM3

Column: 13058_2018_949_MOESM1_ESM.xlsx-Table_S8-Unnamed_1
Genes (24): RRH ATP1B4 SPZ1 PIK3CB PDK4 ZNF614 PNRC1 SLC25A51 TGFB1 SOAT1 GRK6 ACTA1 COG3 KLHL36 DEFB106B HECA STK11 AP1M2 ADAMTS20 PRF1 HMMR AHI1 TECR NUAK1

Column: 13058_2018_949_MOESM1_ESM.xlsx-Table_S9-Unnamed_1; 13058_2018_949_MOESM1_ESM.xlsx-Table_S10-Supplementary_Table_S10_Secondary_screen_results_and_hits
Genes (556): CYP17A1 PPP1R42 RFC1 ZNF500 NECTIN2 MAEA HABP2 HBEGF MEIS3 RIMS2 SLC30A6 CDH8 NT5DC3 CAND1 ARL4A NUAK1 SLC35D1 JAKMIP1 BRSK1 SYT10 EPHB4 TCTA GJD4 NTN4 ECE2 METAP2 ABCG2 PLSCR5 TLR1 SLC33A1 KCTD17 CEACAM16 TMPRSS12 SCYL3 AKT3 AHI1 MFSD2A TRAM1 IL12RB1 FOXD4L1 LALBA TMED2 GLP1R MAL PPP1R3C INTS12 BAG5 DENND4C SLA2 STRIP2 SMUG1 COL6A5 OR6K6 BRAF GON4L COX11 ARRDC4 ADRA2C NSD3 PCNX1 FBXL13 KANSL1L ASB18 NHLRC1 GNG11 MFSD1 RNASE8 HR TENM2 FBN3 RAD54L FRYL KRTAP4-2 NHLRC2 GALNT4 LMAN2L CAPNS2 IRF2 PSD3 PCDHGA8 RASEF DNASE1L2 OFD1 AP3M1 OAS1 RBKS SIDT2 COL4A4 CENPT ZNF608 ATG2B LRRC9 OCA2 ANGPTL3 PGLYRP3 IFI44L P2RY14 OR4F17 FAM117A KDM5A MDP1 METTL18 MEF2A MRPL16 ZNF778 PARP1 ORC3 CSN1S1 TRMT11 MRS2 TBX15 SMIM45 RRH IFNG ZNF320 SHROOM3 RASGRP1 BCL2L13 POP1 PLD5 CCDC27 CUL3 TRIM74 TOX3 PRKG2 CPN1 RTN2 PYGM SLURP1 XPO5 SPI1 ANKRD42 FXN ARR3 MRPL44 TMPRSS11A RBMS3 PPME1 GPR137 CFAP57 SLC6A16 KCNMB1 PSD2 GBP2 XIAP OR2AE1 LILRB3 PDK4 SGSM3 GMFB GNAQ UBR1 BIN2 SCOC TECR UBQLN2 BPIFB3 DAW1 TXNDC17 PACSIN1 RNASEK GPSM2 COX5B CDK18 PPP1R14A HECW1 HLTF ATP5F1A PNRC1 EFEMP1 GCSAM FN3KRP PIK3CB MYL6B ZAP70 SLC7A2 CCNI ERCC6L DAXX DNAAF5 CPT1C TMEM185A MFAP3 FBXO42 DEFB106A SLC26A7 GDI2 TRIM15 TBC1D23 PALD1 KSR1 CCDC117 RSF1 C5AR2 FCHO1 LRRC52 LRRC3B UBE2J2 LRRC47 GDF9 WSB2 DEFB106B GNG10 CFP GYG1 MOSPD3 C1QTNF1 IFNL1 BCL7B IGF2BP1 TIMM10 VASH1 CLDN20 ATCAY EFEMP2 MUC6 AP1AR CSDE1 TGFB2 LHFPL2 XRN2 SAGE1 FOXF1 H3C1 ACTR8 KRTAP9-4 VWA5B1 FDPS CKB CHRAC1 HSD17B6 TXLNB PCDHB4 BTBD9 UAP1 REXO2 ACOT8 AGO2 PLEKHG2 KANK2 TLK2 WDR88 RNASEH2B LRFN5 FAM185A JOSD1 KRT73 PCBP4 ATAD5 PHEX DDAH1 NME8 SLC5A6 PRDM7 MS4A5 CHN1 DYRK3 SGCG ADPRM TTC13 SUCO KRT75 CENPV BCDIN3D BROX PRKD2 TMPRSS5 LRRC2 RGS18 RHOA DENND2B FGL1 KLHDC4 TRIOBP GRK6 CD7 TH STK11 KCNA3 ARHGDIG SYNGAP1 PDXP KSR2 RAB33B ALG14 RHOBTB3 ZP3 SLC25A5 BIRC2 KCNA1 DOCK6 MRM3 MLKL PRDM2 INSM2 SAR1A CBX7 MC4R RAC1 CALHM4 GPC1 PQBP1 TIMMDC1 CCR4 CELA3A MTPAP PPAT SLC5A12 NCSTN SLC1A1 TMEM229B PRPS1L1 PALM3 ATP10D PBX2 C10orf143 DCLK3 PHLDB2 PRAG1 NLK UROS FHOD1 IL20RB LUZP2 CX3CL1 CHRM4 ALG13 DCTN3 BACE2 C12orf56 CASZ1 CCAR1 RPL30 AKT1 AAK1 KIFC1 ERGIC2 USP9X PRRT4 ATAT1 ZNF638 MTHFD2 B3GNT4 SDK2 DHX34 SLC41A1 GATAD2A PYROXD1 TFDP3 ZNF561 H2BC12 ATP6V1H NDUFA10 CRYGB THOC5 GALNT7 DGKB XKR6 CFAP47 SETMAR COG3 SFTA2 ZNF93 TRIM40 SRGAP2C DCHS2 PLTP OR4S1 WDR73 DNAJC5B NADSYN1 ISOC1 ZNF219 ROM1 SNURF CEP97 GPR65 NIPA1 LONP1 TNKS TMEM179B LIPI TMEM106C DNAJA3 DPY19L1 MXRA5 RCC1 PRPS2 VTI1B FAM170A FAM90A1 TMEM68 GABRA5 DMAC1 OR7A17 PCDHGA5 KLF2 ADI1 LCA5L GSTT2 RASSF6 PRF1 ANKRD39 DEFA6 ASPRV1 SPRED2 CCN5 IRX3 HEPHL1 HCRTR2 ZNF169 TFF3 NUP210L VPS72 SOAT1 MINDY4 OSBP2 LSM10 ATP13A2 PBRM1 NFIA H1-6 ARL6IP1 ZNF614 MOGS SNX7 CHST8 EFCC1 BTK TSPAN19 FANCL TAF6L ACTA1 MAST3 HECA BBS9 GABARAPL1 ARK2C ZNF678 HMMR LMF2 BAHD1 ITPR1 TRIM42 GPS2 ALLC CD84 PLCXD1 SLF1 CS LGI4 SYPL1 TPTE SGSM1 CLIC5 FTH1 RAF1 SELENOO MRPL40 TUBGCP5 NPBWR2 SYTL3 SPZ1 DEXI VSX1 PRLHR HAUS3 PPP4R1 ZFP42 SLC9B1 SVOP TM9SF3 TIAM2 TRPC5 OTOR FOXJ1 CYP4F8 VCX2 HP1BP3 PAK2 KLRK1 DCX COIL PDE3B DNAJC18 ELP4 RIPK4 IL34 UGT2B11 SLC7A8 H2BC5 TRH BRI3BP OR6F1 BAZ1A GP2 MRPS18B FLAD1 TBC1D20 TRIM69 UGT2B28 RAD50 ADAMTS20 TMEM209 N4BP2L2 KLHL36 LCN2 EPN2 PPP1R14D FAM187B ENO1 ATPAF2 DYRK2 PLK1 TGFB1 PNKP ATP1B4 KATNAL2 KRTAP10-4 GPR68 FNDC3A PARL GLT8D1 RHBDL2 AP1M2 TSEN2 DACH1 FAM184A CHD2 ZNF182 OSBPL6 OR10G2 CD58 VASP FIG4 MYO1B DMRTA2 AGTR1 LEMD2 SLC25A51 VILL DLL4 ATP10A XRN1 SLC18B1 ASB13 ATP1A4 ZMYM3 DEFB125 BIRC6 ANTXR1 EXOC3L1 BRD7 CDK15 TSPAN9 SMCO2

Column: 13058_2018_949_MOESM1_ESM.xlsx-Table_S13-Supplementary_Table_S12_Screen_results_Z_scores_from_Kinase_Dependency_Profiles_Dataset
Genes (707): AGK DGKH FN3KRP MAP3K3 STK35 DGKI ROR2 SBK1 CDK11A ETNK1 SRP72 PRKAR2A ITPKB LIMK2 CDADC1 STRADA PIK3CD INSRR MAP3K9 TWF1 ROR1 PKM CAMK4 EPHA1 PCK2 BMP2K PIP4K2A PTK2B LMTK1 MAP2K7 CAMKV C8orf44-SGK3 NEK10 MASTL RIPK1 CSNK2B KALRN FGR MAP3K4 PIK3C2G CDKL4 ITPKC MAPK10 MAGI2 IKBKB GUCY2F PDGFRB TWF2 NEK9 CALM2 CDC42BPB FLT4 PDGFRA PDK1 PLK1 SIK2 STK4 DCK CLK4 TRIB2 MAGI1 NLK STK36 ROS1 FGFR4 MYLK CSNK1A1L CDK17 GNE BUB1B CALM1 RPS6KA3 CAMKK2 OBSCN NEK1 ALDH18A1 EFNA4 PKLR EFNA5 NAGK PSKH2 PRKCG CHUK SGK2 MYLK4 AKT3 TSSK3 THNSL1 MAP4K1 NME4 IGF1R WNK1 CDKN1C CDK2 LMTK2 CDC7 MTOR MATK CKMT1B PRKD1 PDK3 SCYL1 TRPM6 AK7 PRKCH SRPK3 CILK1 KIT PIK3R5 PSTK PKMYT1 TEC PFKFB4 TRIB1 NTRK2 DBF4 MAP3K1 CALM3 TEK RPS6KA1 PANK3 FRK COQ8B NME5 CAMK2G TRIB3 MYLK2 DAPK3 EPHA7 MLKL DCLK2 ITPKA HUS1 IKBKE CDK8 CAMK2A GK2 LATS1 ADCK2 CDKN1B DCLK3 GRK6 TAB1 MAPK13 RET CDC42BPG ROCK1 SNRK AXL DYRK2 HIPK3 CKM PRKG2 HIPK1 GK TGFBR2 STK26 NTRK3 NEK3 PRKAB2 MAK GUCY2C PIP5K1C CSNK2A1 SPHK1 MST1R CSNK1G3 MPP1 TP53RK MAP3K6 EIF2AK2 EIF2AK4 DYRK1B CHKA GRK5 TESK1 BRD4 SRMS CDKN2D CERK GRK1 SKAP1 PHKG2 MAP3K8 FGFR1 MAPK9 CSNK1D AURKB DGUOK IPMK CKMT2 PHKA1 ERBB2 NRK GOLGA5 PKN2 CDKN2B TSSK1B BUB1 MYO3B PIK3CA PRKAR2B MAP3K2 RPS6KA6 MELK NEK8 CKB MAP4K5 BRD3 STK11 GRK2 BMPR1A TAOK3 TLK2 PDK4 MAPKAPK2 NIM1K MAP2K1 PIK3R1 HIPK4 NME1 NME3 ACVR2A PRAG1 CRKL AK4 MAP3K12 PHKA2 DAPK2 PRKD3 MAP4K2 DCLK1 CDK5R2 ERN1 FASTK ETNK2 DDR1 WNK2 EEF2K STK25 ULK1 PIP5KL1 PTK7 PGK2 GCK MUSK STK17B CDK1 CDK12 NME1-NME2 DLG3 PNCK ROCK2 NTRK1 DLG2 COASY TESK2 CSF1R MAST1 MYLK3 CIT WNK4 GSK3A GRK3 CDK16 CDK10 PIKFYVE PACSIN1 PMVK CDK4 MAP3K15 EPHB2 PKIB TEX14 SIK3 FLT3 MAPKAPK3 RBKS PIK3R2 CSNK1G2 CDK13 CSNK1E PFKM MYO3A MPP2 ILK MERTK COMMD3 TRIM27 PIK3C2B MAP2K2 MAPK3 LATS2 ACVR1B RNASEL CHKB TPD52L3 PANK1 PSKH1 BMPR1B NUAK1 EXOSC10 PRKCD ADK ADCK1 AK1 LMBR1 TNIK EPHA5 CMPK1 HSPB8 DUSP21 PRKCZ STYK1 SPEG TYK2 MAST4 PRKDC GALK2 MAP2K3 PFKP MAP3K21 CDKN1A PRKACG RFK RIPK4 CASK BLK FES RYK EFNA3 FXN MAP3K7 PAK4 TYRO3 RIOK3 CDC42BPA STK3 FPGT-TNNI3K KHK MAP3K13 TJP2 DTYMK PRKAR1B MPP3 TAOK2 MARK4 TPK1 MET STK32A SGK1 HIPK2 MAPK8 GSK3B LYN GALK1 CLK2 PIK3C3 PBK PFKFB3 PAK1 CERT1 MAP3K14 UHMK1 PDGFRL MAP3K10 STK33 CRIM1 TRIO NME6 PRKCB MAGI3 PDK2 PRKCA IRAK3 GTF2H1 AAK1 DYRK1A PIM3 PFKFB2 TTBK1 PANK2 BMPR2 KDR ADCK5 SRC PHKB PRKX PRPS2 MAP3K11 ULK4 LIMK1 MAST2 IP6K1 ACVR1C TGFBR1 IRAK1 TBK1 IKBKG IGF2R MARK1 GAK PIK3R3 SLK IP6K3 CHEK2 TRPM7 PAK6 CSNK2A2 PEAK1 CLK3 MOK CSK DLG4 NEK6 DMPK MVK PNKP BRSK2 ERBB4 AURKA AK5 MAPK14 SMG1 RIPK2 ERN2 ERBB3 STKLD1 PLK4 NUCKS1 IRAK2 PXK PFKL ESS2 SHPK RAF1 PRKCQ CSNK1G1 ALK MINK1 TBCK NME7 PIM2 PGK1 ANKK1 ALPK1 ULK3 AURKC YES1 STK32C PRKAG1 STK40 RPS6KA4 MAPK11 PIP4K2B FGFR2 ATM ULK2 EPHA4 EIF2AK3 PIP5K1A LTK FYN PIK3C2A MAPK6 PRKG1 PRKAG3 EPHB4 MAPKAPK5 LRRK2 HK2 EIF2AK1 CDK19 TK2 N4BP2 IRAK4 IPPK MARK3 EPHA3 DYRK3 RPS6KB2 PKN3 TNK1 STK24 BRDT WNK3 NADK ALPK2 STK32B VRK3 KSR1 CDKL2 NEK4 ITPK1 JAK3 PLK2 CDK15 NEK7 RPS6KL1 MAPK4 MARK2 AKT1 DAPK1 TAF1L TTBK2 CDK11B CDK5 EPHB1 CDK18 AK3 CDK9 CPNE3 ELP1 ACVR1 TSSK6 PRKD2 SYK PKIA MAP3K19 KSR2 NEK5 CAMK2D SIK1 VRK2 RIOK2 BRAF ABL1 CAMK2N1 DGKK FCSK NUAK2 MKNK2 CDK7 EPHB6 DGKA CDK5R1 UCKL1 PI4K2A PRKAG2 PRKCE CDKL3 CAMK1 JAK1 ACVR2B PCK1 ATR HUNK MOS CLK1 TAOK1 STK10 ACVRL1 PI4K2B BCR EPHA10 LRRK1 UCK1 EFNB3 RIOK1 PASK STRADB PRKAA2 PRKCSH DGKQ PIK3CG PAK3 STK39 TNK2 ALPK3 EPHA2 FER CAMKK1 SRPK1 PRKACB DDR2 BCKDK NEK11 TTK RPS6KC1 EPHA8 JAK2 SPHK2 HASPIN PRKAB1 AMHR2 FLT1 CDKL5 MAP2K6 DSTYK MAPK1 EPHA6 MAP3K20 FN3K PIP4K2C PAK2 IP6K2 PLK3 PI4KA ADPGK CDK20 MAP4K3 ATP23 PRKACA DGKD EGFR TSKS WHR1 PDPK1 CHEK1 STK31 UCK2 PANK4 PKDCC AKT2 PTK6 MAP2K5 TGFBR3 RIPK3 KCNH8 PRKAA1 PAK5 CAMK1G MAPK7 DLG1 CDKL1 NRBP2 MAPK15 NPR2 GRK7 PAPSS2 GRK4 WEE1 ABL2 RPS6KA5 ARAF RSKR CDKN2C CDK3 MKNK1 CAMK2B PIP5K1B VRK1 GUK1 RPS6KB1 BMX ZAP70 PRPS1L1 TSSK4 STK38 NUP62 PIK3R4 INSR BTK TLK1 HCK RELA PAPSS1 HK3 OXSR1 NEK2 CIB2 EPHB3 GUCY2D FGFR3 DGKG CKS1B DYRK4 ITK MAST3 SCYL3 STK16 PRKAR1A KCNH2 TAF1 NRBP1 HK1 CAMK1D STK38L DGKB STK17A PDIK1L MAP4K4 PTK2 POMK PKN1 BRD2 PIM1 RPS6KA2 BRSK1 LCK LMTK3 PI4KB MAP3K5 SRPK2 PRKCI CDK14 PINK1 MAP2K4 FGFRL1 MAPK12 CKS2 PFKFB1 XYLB PDXK PRPS1 PIK3CB CDK6
